Source: Rummagene, which extracts columns of genes from supplementary tables. Genes are given as human symbols even where the study used another organism, and not in the table's order.

Genes (5): USP16, PON1, ADARB2, DISC1, UHMK1
Column: fimmu-14-1173187.nxml--Gene
Caption: by the GO pathway enrichment analyses of the seven aforementioned DMPs are summarized in **Table 1**  the location and biological process of the validated methylated CpG sitesPON1ADARB2USP16UHMK1DISC1

Paper: PMC10513488
